Paper: PMC12448104
Gene lists read by software from the paper's tables and supplementary files (Rummagene). Names were converted to human gene symbols, whatever the organism studied; row order is not kept.

Column: sciadv.adw9803_sm.pdf-1-SEC31B
Genes (6): DAW1, MSI1, NLE1, PWP2, WDR55, WRAP53
